Paper: PMC6131204
Gene lists read by software from the paper's tables and supplementary files (Rummagene). Names were converted to human gene symbols, whatever the organism studied; row order is not kept.

Column: bsr-38-bsr20180351.nxml--Target_gene
Caption: B cell lymphoma-2 (Bcl-2), p21, p53, Caspase-3, matrix metalloproteinase (MMP) 2 (MMP-2) and MMP-9 (**Table 2**)  Primer sequences of ezrin, Bax, Bcl-2, p21, p53, Caspase-3, MMP-2, MMP-9, and GAPDH for RT-qPCREzrinBaxBcl-2P21P53Caspase-3MMP-2MMP-9GAPDH
Genes (5): TP53 BCL2 MMP2 GAPDH MMP9
